Gene lists read by software from the paper's tables and supplementary files (Rummagene). Names were converted to human gene symbols, whatever the organism studied; row order is not kept.

Genes (10): ACLY, ACSL4, ACSL5, ACSS3, CD36, FABP4, FABP5, FASN, SCD, SREBF1
Column: biomolecules-12-00706.nxml--Molecules
Caption: the present impacts and roles of lipid targets in gastric cancer can be summarized (**Table 1**)  Expression of fatty acid metabolism-related molecules and their findings and influences in GCSREBP1ACLYACSS3ACSL4ACSL5pACCFASNInhibition of FASN also inhibited GC proliferation and metastasis by targeting the mTOR/Gli1 signaling pathway [60]SCD1SCD1 promotes the proliferative capacity, migratory capacity, and stemness of GC cells, and SCD1 also has an anti-iron death effect and accelerates the growth of transplanted tumors in mice [71]The mean tumor volume in the A939572-treated group was reduced by nearly 50% relative to vehicle-treated animals [72]CD36Palmitic acid promoted GC metastasis through phosphorylation of AKT and CD36 promoted GC metastasis as a key mediator of AKT/GSK-3β/β-catenin signaling [81]FABP4FABP5PA enters GC cells, promotes the nuclear transport of FABP5, which then increases the GC nuclear protein levels of SP1 and PA-induced GC metastasis via FABP5/SP1/UCA1 signaling, contributing efficient prevention and therapeutic strategies for GC [100]CPT1CPT1A succinylates LDHA on K222, which thereby reduces the binding and inhibits the degradation of LDHA and promotes GC invasion and proliferation [108]The CPT1 inhibitor perhexiline and oxaliplatin synergistically inhibit tumor xenograft progression, suggesting that CPT1-mediated fatty acid translocation and further fatty acid oxidation may be associated with oxaliplatin resistance [110]

Paper: PMC9138239
